Paper: PMC13810963
Source: Rummagene, which extracts columns of genes from supplementary tables. Genes are given as human symbols even where the study used another organism, and not in the table's order.

Column: 12889_2026_29322_MOESM1_ESM.docx-0-Supplemental_Tables_and_Figures_Content_1
Genes (19): RPS5, RPS13, RPS19, RPS28, RPS26, HTR1E, RPS20, RPS18, RPS16, RPS24, PSMD1, RPS21, FAU, RPS17, RPS23, RPS25, RPS27, RPS15, RPS29
